Gene lists read by software from the paper's tables and supplementary files (Rummagene). Names were converted to human gene symbols, whatever the organism studied; row order is not kept.

Genes (6): BAG6 C6orf47 CLIC1 GPANK1 MSH5 PRB3
Column: 12870_2023_4489_MOESM4_ESM.xlsx-Sheet1-Unnamed_4
Caption: For the 20**1**  Additional file 4: Table S1. List of 201 inbred lines

Paper: PMC10557160
